Source: Rummagene, which extracts columns of genes from supplementary tables. Genes are given as human symbols even where the study used another organism, and not in the table's order.

Genes (9): CEBPD, FUS, HNRNPF, HNRNPM, MSI1, RBM24, RBPMS2, TARDBP, TIAL1
Column: elife-28129-supp1.xlsx-Sheet1-Human_Homolog
Caption: by combining expression data from previously published studies with tissue-specific RNA sequencing we performed (**Supplementary file 1**)  Genes deleted in this study.A table displaying the names of the C. elegans genes deleted in this study and their corresponding human orthologs.DOI: http://dx.doi.org/10.7554/eLife.28129.016

Paper: PMC5544425
